Paper: PMC9035852
Gene lists read by software from the paper's tables and supplementary files (Rummagene). Names were converted to human gene symbols, whatever the organism studied; row order is not kept.

Column: DataSheet1.docx-0-Gene
Caption: Click here for additional data file
Genes (236): KRT18, IER5, BIRC3, FCGR2A, ALOX5AP, TGFBI, MACROH2A1, GRN, FCN1, IFITM3, VIM, NAMPT, RPS27A, AIF1, SPP1, WFDC2, CXCL8, HLA-DQB1, CD48, PLAUR, PYCARD, ELOB, FTH1, PLD3, CTSS, HSPA8, SARAF, AVPI1, EVL, ACSL1, THBS1, PLSCR1, SFTA2, GPX4, MT2A, UPP1, TREM1, RPL21, GSTO1, MNDA, RPS3, SOD2, CAPG, CEBPD, LST1, LGALS1, ANXA2, CFD, S100A9, CYTIP, HEXB, CLEC7A, ATOX1, RPSA, RPS27, LEPROTL1, BLVRB, S100A11, PSAP, LY6E, ATP6V0B, MRC1, TUBA4A, FTL, CXCL16, ACP5, SFTPA1, APLP2, GNG5, CD37, FAM177A1, IL32, ARPC3, IGSF6, CTSC, MYDGF, LAMTOR2, JUNB, SLC11A1, TKT, COXFA4L3, RETN, NAPSA, NCF2, LIMS1, PMAIP1, MGAT1, ANXA5, ATP6V1F, NR3C1, RNASE6, ELF1, DDIT4, SC5D, MS4A7, ITGB2, CD59, IFI30, CTSD, SRSF7, GSN, GLUL, ABL2, S100A13, MYL6, CSTB, GPX1, OLR1, CYBB, BCL2A1, VAMP8, SFTPA2, HBEGF, IFI6, SOD1, KLF4, SYNGR2, ARPC1B, CST3, TMSB10, CD63, TIMP1, CXCR4, HLA-DPA1, CD69, SAT1, ISG20, MS4A4A, LGALS3, FCER1G, IDS, SERPINA1, ITM2B, G0S2, PPP2R5C, IL7R, CXCL2, STK4, CYBA, CYB5A, EMP2, MGST1, GSTP1, HSPB1, ALDH2, SPINT2, S100A8, ACTB, RHOB, LYZ, CTSH, SLC16A10, YPEL5, IL1B, MAFB, EREG, CD81, THBD, ATF3, ELF3, FBP1, HLA-DMA, CD68, COMT, DUSP4, PLEK, AP2S1, ASAH1, S100A6, IER3, RAB13, PHACTR1, HLA-DQA1, HLA-DPB1, ENO1, CD74, TYROBP, TCIM, KRT8, FOS, FCGR3A, TM4SF1, C5AR1, RAB31, CTSB, MCEMP1, DUSP1, SGK1, TSC22D1, CSTA, TGM2, SFTPB, ZFP36L2, CTSL, S100A10, PDCD4, FNIP2, APOC1, CTSZ, SLC7A7, CXCL3, TMSB4X, FCGRT, C1orf162, SOX4, HLA-DMB, PPP1R2, FKBP2, HOPX, SRSF5, MS4A6A, HLA-DRA, SSR4, PMP22, ODF2L, PNISR, EMP3, PPT1, PKM, CCL3, RPL13A, CREM, CD9, TSPO, NPC2, EGR1, RPS26, KRT19, CPVL, VCAN, TXN, TSC22D3, CACYBP, ETS2, SERF2, HLA-DRB1

Column: DataSheet1.docx-1-Gene
Caption: Click here for additional data file
Genes (211): ACP5, CSTA, FGR, ARHGAP18, CTSD, SLC16A3, TGFBI, NCF2, BTG2, MFSD1, HLA-DPA1, TYROBP, IER5, GSN, FCGRT, S100A4, SRSF7, CTSB, HLA-DMA, NPC2, TSPO, CD14, STAT3, SH3BGRL3, KRT18, MNDA, PPP2R5C, C1orf162, LAIR1, KLF4, PLAUR, FNIP2, RPS3, MS4A6A, ASAH1, TSC22D3, PFN1, RPS27A, NAMPT, CXCL8, CACYBP, FCN1, CXCL16, SLC16A10, PLBD1, TMSB10, PSAP, C5AR1, HLA-DQB1, FCGR3A, PHACTR1, S100A8, RNF130, COXFA4L3, PLAC8, KCTD12, SPP1, HAVCR2, S100A9, ALOX5, SOD2, RETN, IER3, PYCARD, PILRA, CYBB, CCL3, FBP1, CD83, HBEGF, ITM2B, EREG, SFTA2, FCER1G, HOPX, HEXB, RAB20, ACSL1, ALOX5AP, CD69, LGALS3, ARPC5, FCGR2A, OLR1, C12orf57, DAB2, ATP6V1B2, RGS10, CTSS, IGSF6, LST1, LIMS1, TCIM, CPVL, MS4A7, OCIAD2, GRN, ETS2, EMP3, ATP6V1F, HLA-DRA, ITGAX, TUBA4A, SC5D, KRT8, ISG20, CLEC7A, LGALS1, LYZ, CTSL, RAB31, SOD1, FABP5, HLA-DQA1, ALDH2, RNF13, MRC1, DDIT4, ARPC3, FAM177A1, ATP6V0B, SERPINA1, BIRC3, CCL20, LILRB4, IL1B, TM4SF1, ANXA2, ATP1B3, KYNU, APOC1, PMP22, CTSC, RPL3, IL7R, CYBA, BASP1, WFDC2, ACTB, VAMP8, MGAT1, RPS26, CLEC5A, IFI30, ARPC1B, HLA-DMB, AVPI1, CXCL3, PTPRE, ANXA5, HMOX1, CST3, IL32, AP2S1, MCEMP1, THBD, LAPTM5, CXCL2, S100A11, GLUL, CD86, RNASE6, VIM, CD74, G0S2, GPX1, UPP1, CD63, PLSCR1, GSTO1, VCAN, NR4A3, CFD, PPP1R2, STXBP2, HLA-DPB1, SLC11A1, SLC7A7, SGK1, FTL, MACROH2A1, CXCR4, CSTB, ODF2L, CTSH, HEXA, MAFB, THBS1, PLEK, IFI6, GPR183, CD68, NINJ1, BLOC1S1, CSF1R, LY86, FTH1, CAPG, HLA-DRB1, ITGB2, BCL2A1, IRF1, ARID5B, COTL1, CD9, MS4A4A, CTSZ, PPT1, SAT1, AIF1, TREM1

Column: DataSheet1.docx-2-Gene; DataSheet1.docx-2-Gene_1; DataSheet1.docx-2-Gene_2
Caption: Click here for additional data file
Genes (77): FBP1, CD37, S100A10, ARPC5, TIMP1, IER3, LIMS1, ACTB, CD74, PKM, PLSCR1, SOD2, DDIT4, SLC16A3, KLF4, MT2A, CD83, LDHA, FCGRT, AP2S1, KRT18, FCN1, HLA-DMB, KRT19, HLA-DRA, GSTO1, ANXA2, CYP24A1, ABCC2, TUBA4A, ALDH2, NTS, CTAG1B, FGB, HLA-DQA1, HLA-DMA, CYB5A, SFTPB, KYNU, BTG2, CCL20, CPS1, ASAH1, PFN1, WFDC2, S100A11, NPC2, KRT8, TM4SF1, IGFBP1, SOD1, TFF1, BLVRB, CD69, ARPC1B, PMAIP1, FGA, SSR4, SERPINB5, CLEC7A, KRT6A, PPP1R2, TGFBI, TXN, HLA-DQB1, RAB13, HSPA8, CSTB, BIRC3, HLA-DPB1, CACYBP, HOPX, ANXA5, PLAUR, AVPI1, VCAN, EREG
